Paper: PMC4083015
Gene lists read by software from the paper's tables and supplementary files (Rummagene). Names were converted to human gene symbols, whatever the organism studied; row order is not kept.

Column: v1.xml-Table_1-Genea
Genes (5): CAT, EDN1, EPHX1, SOD2, VEGFA
